Paper: PMC10218287
Gene lists read by software from the paper's tables and supplementary files (Rummagene). Names were converted to human gene symbols, whatever the organism studied; row order is not kept.

Column: genes-14-01076.nxml--Protein
Caption: Additional examples of the known G4-binding LLPS drivers are provided in **Table 1**  Examples of G4-binding LLPS driversCodeSP1FUSBRD3MAZTAF15hnRNPA1H1NONOPARP1DDX1DDX5DDX24DBP1/2NCLNPM1TRF2SERBP1HP1α
Genes (13): TAF15, SERBP1, MAZ, FUS, SP1, DDX1, NPM1, BRD3, PARP1, NUCLEOLIN, NONO, DDX5, DDX24
